Source: Rummagene, which extracts columns of genes from supplementary tables. Genes are given as human symbols even where the study used another organism, and not in the table's order.

Genes (9): ZEB2, SNAI2, ICAM1, RAC1, GAB2, TWIST1, ZEB1, RPL19, SNAI1
Column: mmc1.docx-0-1

Paper: PMC11176784
